Paper: PMC12065450
Source: Rummagene, which extracts columns of genes from supplementary tables. Genes are given as human symbols even where the study used another organism, and not in the table's order.

Column: JSO-131-580.nxml-Table_1-Gene
Genes (8): BRCA1 BRCA2 CCND1 FGFR1 GATA3 MAP3K1 PIK3CA TP53
